Paper: PMC8664490
Gene lists read by software from the paper's tables and supplementary files (Rummagene). Names were converted to human gene symbols, whatever the organism studied; row order is not kept.

Column: jkab333.nxml--Gene
Caption: We manually curated a list of the five most divergent proteins on each branch (**Table 4**)  Genes diverging rapidly on a particular branchADCYAP1PVALEFPGLYRP1PSORS1C2BTNL2CALUMASP1SCML1CXorf67LYARSLC39A14IL9C16orf78/EZHIPTHAP8SLC22A18ASRNF128SNAP25CARD8WDR38MKRN1S100ZDPPA3TSPAN8TNNT3SMIM23
Genes (23): ADCYAP1, BTNL2, CALU, CARD8, DPPA3, EZHIP, IL9, LYAR, MASP1, MKRN1, PGLYRP1, PSORS1C2, PVALEF, RNF128, S100Z, SCML1, SLC39A14, SMIM23, SNAP25, THAP8, TNNT3, TSPAN8, WDR38
